Paper: PMC6785111
Gene lists read by software from the paper's tables and supplementary files (Rummagene). Names were converted to human gene symbols, whatever the organism studied; row order is not kept.

Column: pone.0218839.s002.doc-0-Gene_name
Caption: CFX96 real-time PCR detection system (Bio-Rad, USA). The gene-specific primer sequences are listed in **S1 Table**  Genes-specific PCR primers.(DOC)  Click here for additional data file
Genes (10): CCNA2, CDK2, CCNE1, IFI27, GAPDH, CCNB1, CDK1, PRR14, CCND1, CDK6
